Paper: PMC8873582
Source: Rummagene, which extracts columns of genes from supplementary tables. Genes are given as human symbols even where the study used another organism, and not in the table's order.

Column: Table10.XLSX-S10_Table-gName
Caption: Click here for additional data file
Genes (127): NACAD, PCSK2, ADHFE1, AIRE, CAND2, CDH19, SCGB3A1, SLC5A5, BMP3, ZNF334, NXPH3, PTH2R, PLCXD3, C14orf132, COL26A1, RGN, FGA, EEF1A2, KIF1A, INA, HCN4, LRRN1, CYP2W1, CNR1, COL2A1, TPH1, TDRD9, HOXD10, RUNDC3A, RELN, PRIMA1, RBM24, PCP4L1, FTCD, IGF2BP1, RSPO4, ALB, FGL1, CYP17A1, POPDC1, ERICH3, HOXA9, SCT, NUDT10, ZSCAN23, SLC13A5, MYO18B, RIMS4, RXRG, CLDN10, AGTR1, DACT2, CA4, ATP4B, ATP4A, VWDE, SCN5A, CLDN19, DPP6, DLGAP1, CYP2B6, ARHGAP40, CSAG1, AOX1, ERBB2, PPP1R3C, GLB1L3, KIRREL2, NEXMIF, IGFBPL1, DTNA, VWCE, PLEKHG4B, GRB7, GABRQ, RIC3, MYOC, PNMA3, ZFHX4, APOB, BEND5, TRIM50, MAP7D2, NOTUM, PNCK, CSMD1, APOA1, TF, NGFR, KCNK3, CFAP90, FADS6, AR, NOVA1, CLEC2L, SV2C, MAL, FAM178B, FRRS1L, GABBR2, SNCAIP, CADM2, BEX1, MLF1, CHGB, FYB2, SCGN, CNTN1, BEX2, CRABP1, NAP1L2, PAH, FMN2, SLITRK3, BHMT, GRIK3, SERPINA10, C16orf89, ORM2, KCNB1, NLGN1, MAP6, TTR, GFRA1, TENT5B, OGDHL, JPH3

Column: Table9.XLSX-S9_Tabel-ID
Caption: Click here for additional data file
Genes (78): PCSK2, DTNA, AOX1, CAND2, KCNK3, CYP2W1, MLF1, ARHGAP40, GABBR2, COL26A1, JPH3, RELN, TRIM50, TTR, OGDHL, APOA1, FMN2, C14orf132, BMP3, POPDC1, CLEC2L, SLITRK3, RXRG, DLGAP1, CNTN1, HCN4, PTH2R, ZFHX4, CFAP90, CLDN19, FTCD, RSPO4, IGFBPL1, CHGB, CNR1, RIC3, NOVA1, ALB, RIMS4, GRIK3, FADS6, FYB2, CYP17A1, GFRA1, KCNB1, PLCXD3, SCN5A, NXPH3, VWCE, NACAD, IGF2BP1, PAH, AIRE, CSMD1, SNCAIP, PRIMA1, ERICH3, SLC13A5, KIF1A, NOTUM, CADM2, FGL1, AGTR1, VWDE, HOXA9, TF, FRRS1L, DPP6, TDRD9, CDH19, CLDN10, PPP1R3C, ERBB2, NLGN1, FAM178B, SV2C, MYO18B, MAP6
